Gene lists read by software from the paper's tables and supplementary files (Rummagene). Names were converted to human gene symbols, whatever the organism studied; row order is not kept.

Genes (11): CD247, CD3D, CD3E, CD3G, CD8A, CD8B, GZMA, GZMB, GZMK, IFNG, LCK
Column: 41467_2024_47425_MOESM1_ESM.pdf-0-Symbol

Genes (47): AICDA, BANK1, BCL6, CCR7, CD19, CD27, CD38, CD4, CD40LG, CD69, CD79A, CD79B, CD86, CR2, CTLA4, CXCL13, CXCR5, FCER2, FOXP3, GNLY, HAVCR2, HLA-DQA1, HLA-DRA, ICOS, IGLL1, IL2RA, IL7R, IRF4, KLRC1, KLRF1, LAG3, LEF1, LTA, LTB, MKI67, MS4A1, NKG7, PAX5, PDCD1, SELL, TCF7, TCL1A, TIGIT, TNF, TNFRSF17, TNFRSF4, TNFRSF9
Column: 41467_2024_47425_MOESM1_ESM.pdf-1-PRF1

Genes (8): CCR7, IL10, LTB, MZB1, PRDM1, SDC1, SELL, XBP1
Column: 41467_2024_47425_MOESM1_ESM.pdf-2-LTA

Genes (21): ADAR, APLNR, B2M, CCND1, CDK4, CTNNB1, IFNGR1, IFNGR2, IRF1, JAK1, JAK2, KIT, MAP2K1, MITF, PTPN2, SOCS1, STAT1, TAP1, TAP2, TAPBP, TERT
Column: 41467_2024_47425_MOESM1_ESM.pdf-10-SF3B1

Genes (35): ADAR, APLNR, ARID2, B2M, BRAF, CCND1, CDK4, CDKN2A, CTNNB1, DDX3X, HRAS, IDH1, IFNGR1, IFNGR2, IRF1, JAK1, JAK2, KIT, KRAS, MAP2K1, MITF, NF1, NRAS, PPP6C, PTEN, PTPN2, RAC1, RB1, SF3B1, SOCS1, STAT1, TAP1, TAP2, TERT, TP53
Column: 41467_2024_47425_MOESM1_ESM.pdf-11-BRAF_V600; 41467_2024_47425_MOESM1_ESM.pdf-11-BRAF_V600_1

Genes (34): APLNR, ARID2, B2M, BRAF, CCND1, CDK4, CDKN2A, CTNNB1, DDX3X, HRAS, IDH1, IFNGR1, IFNGR2, IRF1, JAK1, JAK2, KIT, KRAS, MAP2K1, MITF, NF1, NRAS, PPP6C, PTEN, PTPN2, RAC1, RB1, SF3B1, SOCS1, STAT1, TAP1, TAP2, TERT, TP53
Column: 41467_2024_47425_MOESM1_ESM.pdf-11-Unnamed_4

Genes (14): APC, CDKN2A, CELA1, CSMD1, DSCAM, LRP1B, MUC16, MXRA5, NEB, PAPPA2, PLCB4, SAMD9L, TP53, TTN
Column: 41467_2024_47425_MOESM1_ESM.pdf-14-Unnamed_2

Genes (321): A2M, ACTA2, ACY1, ADM, AKAP1, AKT1, AKT3, ALCAM, ALDOC, ALKBH2, ALKBH3, ANGPTL4, ANKRD28, APOC2, APOE, APP, ARG2, ARNT2, ASL, ASNS, ATF2, ATF3, ATG16L1, ATG5, ATOX1, AURKA, AURKB, AXL, BAD, BAMBI, BAP1, BAX, BBS1, BCL2A1, BCL2L1, BCOR, BID, BIRC5, BIRC7, BLVRA, BMPR1B, BNIP3, BRD7, C1R, C1S, C2, CASP7, CCL28, CCNB1, CCND1, CD200, CD276, CD59, CD68, CD81, CD83, CD9, CDC20, CDC25B, CDC6, CDH1, CDH2, CDH3, CDK1, CDK2, CDKN2A, CDKN2C, CEACAM1, CENPF, CFI, CHEK2, CLU, COL11A2, COL1A2, CREB3L4, CTCFL, CTSH, CUL1, CXADR, CXXC5, DAB2, DDIT3, DLL3, DNAJC14, DNMT3A, DST, DUSP6, E2F4, ECSIT, EFNA1, EFNA5, EGR2, ELK1, ENG, EPM2AIP1, ERBB2, ERCC2, ETV4, FADD, FANCF, FANCG, FANCL, FCGR2A, FCGRT, FEN1, FEZ1, FGFR1, FH, FLNB, FN1, FSTL3, FZD6, G6PD, GABPA, GADD45A, GDF15, GLUD1, GLUL, GNG12, GNG7, GOT1, GOT2, GTF2H3, HDAC11, HDAC2, HDAC3, HDAC5, HDAC6, HEY1, HK2, HPGD, HPRT1, HSD17B8, HSPA2, HSPA6, ICAM1, IDH1, IER3, IFI27, IFIH1, IFIT3, IFNAR1, IFNGR2, IGF1R, IL11RA, IL12RB2, IL13RA1, IL1RAP, IRAK1, ITGA3, ITGA6, ITGA7, ITGB3, ITGB8, ITPK1, JAM3, JUP, KEAP1, KIF2C, KIT, KLF4, KRT10, KRT18, LEF1, LTBR, LY96, MAD2L2, MAGEA1, MAGEA12, MAGEA3, MAGEA4, MAGEB2, MAGEC1, MAGEC2, MAP3K7, MAPK1, MAPK3, MCAM, MCAT, MCM2, MCM4, MCM7, ME2, MED12, MET, MFGE8, MGMT, MIA, MICA, MLANA, MLF1, MLH1, MLPH, MME, MNAT1, MRPL19, MSH2, MSH6, MUTYH, MXI1, MYC, NBN, NDUFA7, NRAS, NTHL1, NUF2, NUP107, NUPR1, OAS1, OAT, P4HA1, P4HA2, PAX3, PC, PCK2, PCNA, PDK1, PFKM, PGF, PGM2, PHF6, PHGDH, PIAS4, PIK3R3, PKMYT1, PLA1A, PLA2G4A, PLA2G6, PLAT, PLAUR, PLOD2, PMEL, PNMA1, POLB, POLD1, POLR1B, POLR1G, POLR2D, POLR2H, PPL, PPP2CB, PRAME, PRC1, PRKAR2A, PRKCD, PSAT1, PSEN2, PSMB5, PSPH, PVR, PYCR1, RAD50, RAD51C, RAD52, RB1, RFC3, RFC4, RGMB, RHOB, RIMKLB, RIPK2, ROPN1, RPA3, RRM2, RXRG, S100B, SERPINA1, SERPING1, SERPINH1, SFRP1, SGK1, SHC4, SIRPA, SKP2, SLC16A1, SLC25A1, SLC2A1, SLC39A6, SMAD2, SMAD5, SMAP1, SMARCA4, SNAI2, SNCA, SOCS2, SPOP, SPP1, SPRY1, SPRY2, SPRY4, STK11IP, STMN1, TAB1, TAF3, TAPBPL, TBP, TGFBR1, TGFBR2, THBD, THEM4, TMUB2, TNC, TNFRSF10B, TNFRSF12A, TNFRSF1A, TNFSF4, TOLLIP, TOP2A, TPM1, TRAF2, TRAF7, TRIM21, TSC1, TSPAN7, TWF1, TYMS, UBE2C, UBE2T, WEE1, XPA, XRCC4
Column: 41467_2024_47425_MOESM6_ESM.xlsx-Figure_2E-Unnamed_1

Paper: PMC11004175
